Paper: PMC9014619
Gene lists read by software from the paper's tables and supplementary files (Rummagene). Names were converted to human gene symbols, whatever the organism studied; row order is not kept.

Column: 12935_2022_Article_2570.nxml--Gene
Caption: miRNAs, the obtained RNA was reverse transcribed into complementary DNA (cDNA) using the miRNA **1**  Primer sequences for qRT-PCRMir-301a-3pPTENPI3KAKTCD206IL-10CD163Arginase-1VEGFAMMP9U6GAPDH
Genes (8): VEGFA, AKT1, CD163, GAPDH, IL10, PTEN, MRC1, MMP9
